Source: Rummagene, which extracts columns of genes from supplementary tables. Genes are given as human symbols even where the study used another organism, and not in the table's order.

Genes (47): AIM2, ATG16L1, ATG5, ATG7, BECN1, CASP1, CYBA, CYBB, IL18, IL18BP, IL18R1, IL18RAP, IL1A, IL1B, IL1R1, IL1R2, IL1RAP, IL1RAPL1, IL1RAPL2, IL1RN, IL33, IL33R, IL36A, IL36B, IL36G, IL36R, IL36RN, IL37, IRAK4, MAP1LC3A, MYD88, NCF1, NCF2, NCF4, NLRP1, NLRP3, NOX4, PIK3C3, PYCARD, RAC1, RAC2, RAP1A, RUBCN, SIGIRR, TIMD4, TRAF6, UVRAG
Column: 13073_2021_907_MOESM1_ESM.xlsx-Table_S1-Table_S1_Variant_grouping_strategies_of_48_Interleukin-1_pathway_related_genes; 13073_2021_907_MOESM1_ESM.xlsx-Table_S9-Table_S9_Validation_SKAT_output_-_synonymous_Bonferroni-adjusted_synonymous_validation_SKAT_output_for_rare_variant_sets
Caption: We sequenced all coding exons of 48 genes of the IL-**1**  Additional file 1: Supplementary Tables. Table S1. Variant grouping strategies of 48 Interleukin-1 pathway related genes. Table S2. Molecular Inversion Probes (MIPs) covering all coding exons of 48 genes of the Interleukin-1 pathway. Table S3. Non-synonymous variant list. Table S4. Gene-level SKAT output. Table S5. Subpathway-level SKAT output. Table S6. Inflammatory-phenotype level SKAT output. Table S7. Validation SKAT output – permutations. Table S8. Synonymous variant list. Table S9. Validation SKAT output – synonymous. Table S10. Validation SKAT output – extreme outliers. Table S11. Common coding and non-coding IL38 set single SNP linear model parameters. Table S12. GWAS P-value versus SKAT adjP-value

Genes (41): AIM2, ATG16L1, ATG5, ATG7, BECN1, CASP1, CYBA, CYBB, IL18BP, IL18R1, IL18RAP, IL1A, IL1B, IL1R1, IL1R2, IL1RAP, IL1RAPL1, IL1RAPL2, IL33, IL33R, IL36A, IL36B, IL36G, IL36R, IL36RN, IL37, IL38, IRAK4, NCF2, NCF4, NLRP1, NLRP3, NOX4, PIK3C3, PYCARD, RAC2, RUBCN, SIGIRR, TIMD4, TRAF6, UVRAG
Column: 13073_2021_907_MOESM1_ESM.xlsx-Table_S3-Unnamed_6

Genes (42): AIM2, ATG16L1, ATG5, ATG7, BECN1, CASP1, CYBA, IL18, IL18R1, IL18RAP, IL1B, IL1R1, IL1R2, IL1RAP, IL1RAPL1, IL1RAPL2, IL1RN, IL33, IL33R, IL36A, IL36B, IL36R, IL36RN, IL38, IRAK4, MAP1LC3A, MYD88, NCF2, NCF4, NLRP1, NLRP3, NOX4, PIK3C3, PYCARD, RAC1, RAC2, RAP1A, RUBCN, SIGIRR, TIMD4, TRAF6, UVRAG
Column: 13073_2021_907_MOESM1_ESM.xlsx-Table_S8-Unnamed_6

Paper: PMC8145796
